Paper: PMC5250605
Source: Rummagene, which extracts columns of genes from supplementary tables. Genes are given as human symbols even where the study used another organism, and not in the table's order.

Column: cbm-13-4-474.nxml--Gene
Caption: chromosomes 1A (SMC1A), structural maintenance of chromosomes 3 (SMC3), stromal antigen 1-2(STAG1/2), and others1 (**Table 1**)  Prevalence, function, and prognosis of mutations detected in AMLASXL1BCORbiCEBPACBLDNMT3AEZH2FLT3-ITDFLT3-TKDIDH1IDH2-R140IDH2-R172KITKRASMLL-PTDNF1NPM1NRASPHF6PTPN11RUNX1SF3B1SRSF2TET2TP53U2AF1WT1ZRSR2Gene fusionsAML with t(8;21)(q22;q22.1); RUNX1-RUNX1T1AML with inv(16)(p13.1q22) or t(16;16)(p13.1;q22); CBFB-MYH11AML with t(9;11)(p21.3;q23.3); MLLT3-KMT2AAML with t(6;9)(p23;q34.1); DEK-NUP214AML with inv(3)(q21.3q26.2) or t(3;3)(q21.3;q26.2); GATA2, MECOMAML (megakaryoblastic) with t(1;22)(p13.3;q13.3); RBM15-MKL1Provisional entity: AML with BCR-ABL1
Genes (21): SRSF2, U2AF1, TP53, TET2, PHF6, CBL, NF1, EZH2, NPM1, KIT, IDH1, ASXL1, KRAS, SF3B1, ZRSR2, WT1, DNMT3A, BCOR, NRAS, PTPN11, RUNX1
